Source: Rummagene, which extracts columns of genes from supplementary tables. Genes are given as human symbols even where the study used another organism, and not in the table's order.

Genes (32): APBA1, APBB1IP, APBB2, APOC1, APOE, C1QC, C1S, C3, C4B, CASP1, CD59, CFD, CFH, CFHR4, CFI, CFP, COL1A1, GUSB, HMBS, HPRT1, HSPG2, IL18, IL1B, IL6, ITGB5, MAPK10, MAPK8, MMP1, TGFA, TGFB2, THBS1, TUBB
Column: v1.xml-Table_3-Unnamed_0

Paper: PMC5922440
